Paper: PMC10634438
Source: Rummagene, which extracts columns of genes from supplementary tables. Genes are given as human symbols even where the study used another organism, and not in the table's order.

Column: DataSheet_1.docx-1-Generation
Caption: An Older Cultivar With Good Performance In Organic And Low-Input Conditions, As Described In **Supplementary Table 1**  Click here for additional data file
Genes (6): ATP5PF, F2, F3, F5, F7, F8
